Source: Rummagene, which extracts columns of genes from supplementary tables. Genes are given as human symbols even where the study used another organism, and not in the table's order.

Genes (137): PDXK, USP31, UBE2O, ZSWIM4, VAT1L, TTC39C, NKRF, L1CAM, PPP6R2, LOC102724200, SIRAL2, HSFX1, GPRASP3, AIRE, ITGA3, CITED1, TMEM62, NEDD4L, SPIN3, ATP2A3, CABYR, ANKRD29, RANGAP1, SPOP, RAPGEFL1, FGD1, ZNF468, ARHGAP28, BAHD1, RPH3AL, C2CD4C, SENP3, ZNF287, SLC5A3, SULT1A1, AP1S2, MINAR1, FAM174B, DLG3, SLC1A6, CD99L2, ADAMTS10, CMTM1, PITPNM3, FSCN2, ZNF329, VN1R1, TMEM132E, FLOT2, CRHR1, CYP24A1, MAGEH1, KCNH6, ZNF829, CDKL5, B9D1, ZNF875, NOL4, PNMA6A, MED16, KCNB1, PHLDB3, LRP3, NKPD1, PPP1R3F, KCTD4, NPTN, TMEM185A, RLIM, PCP4, TM2D3, PPFIA3, TRPM2, RBM12, MAPK8IP3, HES7, LTK, PAFAH1B3, APOOL, CSNK2A2, ZNF682, FLRT2, ADRA1D, APC2, EGLN2, EEF1A2, ZNF843, DMWD, DRG2, AMFR, CES3, ASXL3, AFF2, OTUD5, ZNF219, LEO1, CFAP20, TMEM143, PABIR2, RRP1B, SGSH, SLC25A14, ATP2B3, SPATA2, YPEL1, CBX4, DNAAF9, CDH2, ABHD8, ELAVL1, HEATR3, RNPS1, BCR, TMEM59L, HAPSTR1, TMEM191B, PTCHD1, FMNL1, DOK6, KCNJ4, TBC1D24, PLXDC1, MSL3, UPF3B, ZFR2, FOXK2, ZNF235, LANCL3, TIPE1, ST8SIA2, TRMT6, PACSIN2, ZNF529, STK26, ZNF544, FBXL20, TUBG2
Column: elife-70779-fig8-data2.xlsx-Raw_enrichment_results-Unnamed_1538
Caption: of the adjusted p-value of each term. See also Figure 8—source data 1 and **Figure 8—source data 2**  Enrichment results of the genes in the consensus module (colored ‘turquoise’)

Genes (137): CSNK2A2, GINS3, MCAT, GTPBP3, DIAPH2, SUPT16H, ATP6V0C, CES4A, SPATA2, SLC17A7, SPIN2B, DOK5, MYPOP, PDXK, LIAT1, FAM174B, DGCR6, CCR10, TMEM185A, ZC3H7B, AURKA, CCDC144A, GRIN2A, AKAP8, RAB40B, SEPTIN6, PRDM15, ABCA3, RNF113A, ZNF180, KLHL26, ZNF845, ERVK3-1, ADAMTS10, SBF1, STMN3, ZNF714, PHF20, FRMPD4, ZNF181, MAPK1, GRP, ZNF575, ALKBH5, PRR19, PDK2, BEX1, ZNF544, FAHD1, SLC26A11, PTPRM, KIAA0753, SLC16A2, ZMYM3, CCNDBP1, R3HDM4, ZNF830, EARS2, XK, TBC1D22A, ZNF521, TBC1D16, ZFP92, ARNT2, PALM3, DHRS13, FXR2, USP27X, TTC39C, AIRE, ZNF317, LOC102724594, SUMO3, MAPRE2, CMTM4, DOP1B, TOX3, ZNF875, NEXMIF, ATCAY, SYNGR4, MAPK6, ATRN, SHC2, NOL4, PDHA1, WIPF2, BMP2, CDYL2, CCDC32, ZNF772, ARHGDIG, CABYR, RPAP1, ATP6AP1, CYGB, JOSD1, STK26, CCDC47, EIF3C, KCND1, UBE2G1, PNCK, BLOC1S3, SYAP1, SPPL2C, GRIPAP1, CD99L2, NEUROD2, CFAP410, HS6ST2, CD226, ZNF567, RNF112, RUSF1, DRICH1, PRNP, CYP2A6, VAMP2, KAT7, PRRG3, GALC, MAP3K14, B4GALT6, NUDT21, CD276, PLK5, CACNB1, USP51, BCAS4, ARHGDIA, PDK3, PTPRS, RTL8B, LRRC28, ZNF569, ERICH6B
Column: elife-70779-fig8-data2.xlsx-Raw_enrichment_results-Unnamed_1539
Caption: of the adjusted p-value of each term. See also Figure 8—source data 1 and **Figure 8—source data 2**  Enrichment results of the genes in the consensus module (colored ‘turquoise’)

Genes (137): CBLN4, PCDH19, SCAF1, TEF, TAFA5, TMX4, NEXMIF, EXOC3L2, IRGQ, ZNF584, SPNS2, ERVK3-1, VPREB3, PRRG3, GDI1, SAMD14, CABYR, LRRC28, FAAH2, SLC23A2, BCAS4, SIAH3, VPS39, HS6ST2, SHBG, GRIN2D, LANCL3, UBFD1, ZNF521, SUMO3, WIZ, PGAP3, GAREM1, BCL2L10, PDZD4, SLC37A1, ZNF493, PVR, OGFOD1, TCEAL1, DNAJC5, CNTNAP1, SEZ6, PLD6, ITGA3, DGCR2, MXRA7, OR7D2, TAF4B, ZNF569, ZSCAN29, AIRE, PRKCG, CSTF1, RHOXF1, SPATA7, SGSH, PPM1F, ENDOV, MAFG, REXO1, RTTN, INSYN1, RBBP7, GPC3, NSDHL, CENPN, GABRQ, TSPAN7, CEMIP, CRTC1, MIEF2, CCNF, ZNF317, PFAS, BOLA2, WDR45, EPB41L1, GRIPAP1, PRKACA, ZNF570, ZDHHC15, GINS3, PRPS2, LYSMD4, LIG3, UBQLN2, TMEM145, SMIM10L2B, HSD11B1L, KISS1R, LRRC37A, DNAL4, VPS53, MADCAM1, SH3KBP1, SLC47A1, ADISSP, MAPK8IP2, ATF7IP2, HLCS, PGAP6, ADNP, CLCN5, TTLL12, RPGRIP1L, RBM11, ZNF829, NOVA2, TBCD, NONO, ADARB1, MAPRE2, CDC6, ZNF30, INO80C, MEIOB, SCN4A, KRABD5, NDRG4, RPUSD2, PDPK1, LOC122526780, ZXDB, UNC13A, ATP2B3, ZNF549, RAB12, UPF3B, RNF152, RAB2B, CRHR1, STAC2, NMRK2, CA7, CYP2A7, SLC9A5
Column: elife-70779-fig8-data2.xlsx-Raw_enrichment_results-Unnamed_1540
Caption: of the adjusted p-value of each term. See also Figure 8—source data 1 and **Figure 8—source data 2**  Enrichment results of the genes in the consensus module (colored ‘turquoise’)

Genes (137): MEGF8, ZNF570, RTL5, HCN2, CBLN2, SLX9, DLGAP4, NDRG4, QTGAL, NRIP1, ZNF521, ZCCHC18, JMJD6, ADGRL1, SLC2A11, ATRX, CACNG8, FLCN, DYRK1A, SMIM10L2A, ARHGEF9, PPP1R9B, UBL4A, AURKA, FXYD7, REPS2, LRRC36, PNMA3, ZNF280B, ASXL3, NUP93, NUDT10, RAD51, TAF4B, GOT2, GDI1, TNFRSF11A, KCTD1, FBXL20, DCTN5, PRMT1, GPC3, EEF2, ZNF416, MAP7D2, LRRC37A2, XK, TLNRD1, CYTH2, MYBBP1A, CMIP, PNPLA5, TOX4, SULT1A4, SYNGR3, VAPA, CLTCL1, ZNF106, TUBGCP4, RHOXF1, FTO, TFE3, MAP1S, ZNF208, PDK2, ZNF45, MARK4, C1GALT1C1, PCBP3, CERS3, ZXDB, LYSMD4, SLC39A6, PSMD3, SHANK3, TRAPPC2, AMER1, PABIR2, KLF16, PNCK, ZNF559-ZNF177, GABRQ, EFNB3, ZNF267, INO80C, TOMM40, GNB5, WDR4, ALG12, B9D2, ADARB1, CDC25B, GIT1, MAGEE2, TTC8, ZNF132, PLCB1, OR7D2, HTR2A, SLC26A11, FAM209B, RRAD, MOCS3, AKAP10, GLOD4, MED31, ADNP, AP1M1, CDS2, LONP1, ZNF512B, RAB11FIP3, MEI1, POLR2E, PPP5C, RANGRF, SPPL2C, KRT17, NPTX1, NPTXR, NSDHL, CASK, RAC3, TEDC2, FLYWCH1, RAD51D, RGS9, HOMER3, STOML1, ASB7, ZNF584, ZNF585A, TVP23B, BECN1, MAGIX, TVP23A, CSTF2
Column: elife-70779-fig8-data2.xlsx-Raw_enrichment_results-Unnamed_1541
Caption: of the adjusted p-value of each term. See also Figure 8—source data 1 and **Figure 8—source data 2**  Enrichment results of the genes in the consensus module (colored ‘turquoise’)

Genes (138): SMIM10L2B, TSPAN7, ZNF426, PCBP3, REM2, MRM3, ZNF569, COL6A1, ISLR2, ZNF91, FGF13, PABPC1L2B, KCNG1, TRMT6, MOSPD1, SACK1G, ADCYAP1, TRMT2B, ARL2BP, TDP1, EPS15L1, NOL4, AMER1, UPK1A, GNAO1, DSN1, SLC25A42, G6PD, SLC1A6, ZC4H2, KREMEN2, MOCS3, NUDT11, CHD3, SEPTIN5, PCNT, CERS3, PDZD4, CBARP, ZNF562, VPS35, ALOX15, CABIN1, C17orf100, PIGQ, ZNF41, PLCB4, RNF128, NAPG, MOV10L1, PARVB, SREBF2, INSL3, ATF5, XYLT2, GRIA3, MFSD11, POLRMT, NHS, CACNA1F, STARD5, AR, ZIK1, PNMA3, LRRC57, RMI2, CDH8, GCHFR, GLRA2, WDR45, PGK1, ATP1A3, CBX6, HSD11B2, UBL4A, ARL17A, CSTF1, CNFN, FASN, MAZ, SIPA1L3, PTGES3L, GNAZ, MBOAT7, USP25, NEUROD2, CDH2, TM2D3, SAMD14, LMTK3, MOCOS, TBC1D24, MAGEE1, MSL1, TMEM255A, ASB7, NETO1, ZNF324B, ZFP92, RAE1, SAMD10, CDH13, ADARB1, KCNJ6, EIF1AX, TAF4B, CES3, PNMA8C, MLLT1, KCTD1, TP53BP1, GOT2, PKNOX1, POLR1G, NSDHL, NLE1, CHP2, USP22, NF1, LRRC37A, PANK2, CLPTM1, TMX3, ENDOV, NTHL1, PLCXD1, ZBTB7A, SLC39A6, NDEL1, RAI1, CACNG5, ZNF132, CSNK1G2, RPTOR, MYO5A, HAP1, ZNF222, SUCLA2
Column: elife-70779-fig8-data2.xlsx-Raw_enrichment_results-Unnamed_1542
Caption: of the adjusted p-value of each term. See also Figure 8—source data 1 and **Figure 8—source data 2**  Enrichment results of the genes in the consensus module (colored ‘turquoise’)

Genes (136): PKMYT1, PRKCB, SHISAL1, NPTX1, FTCD, ZNF473, BEAN1, SYN1, RPS6KA6, SLC9A5, PKD1, PIN1, XIAP, RTN2, KCNJ12, AMFR, PMEPA1, IKBKG, AP2B1, NPHS1, NNAT, B9D1, LDOC1, MEX3B, CDH2, BAIAP2, ADORA2A, CRK, CBX7, NECAB2, C1GALT1C1, RTL8B, RUNDC1, FAM209B, TK1, TM2D3, EPN3, ARHGDIG, LRRC37B, CACNG4, ZNF570, PNMA6A, ASB7, BTBD2, NSF, PANX2, CNKSR2, RNF24, ACSL4, PSPN, CDKL5, TCEA2, MOCOS, ZNF223, GSPT2, FHOD3, ARPP19, PGAP3, FGF22, ZFP64, CTCF, KCNAB3, SULT2B1, ASMTL, CDH8, GNB1L, PHLDB3, ATP6V0C, CYP1A1, PNMA8A, ASGR1, ZNF562, PNMA3, RAB40C, ZNF324B, ANKRD24, BCR, GEMIN7, G6PD, ATRX, TIMM8A, PSMC1, NUDT15, KCTD1, RBM23, PTGR3, ZNF530, CSNK1D, PCBP3, PPIP5K1, PCP4, MAGIX, KCNG1, TNFRSF13C, HAUS2, ANKEF1, AKAP8, PPP1R9B, LENG9, SNN, GLTPD2, RHOV, ATP6AP2, U2AF1, KCNN1, LRRC37A2, DOK6, ATP2B3, AP1S2, CHODL, DNASE1L1, RAPGEFL1, EFNA2, CLCN5, ZC3H12B, ZNF675, SLC35E1, ORC6, B4GALT6, MYH10, ACLY, PRRT2, GNAL, PABPC1L2A, DPF1, GRIK5, TOM1L2, SMIM10L2A, PJA1, IL17RA, CX3CL1, BMP2, LPIN2, ZBTB45, MAPRE2, BORCS8
Column: elife-70779-fig8-data2.xlsx-Raw_enrichment_results-Unnamed_1543
Caption: of the adjusted p-value of each term. See also Figure 8—source data 1 and **Figure 8—source data 2**  Enrichment results of the genes in the consensus module (colored ‘turquoise’)

Genes (136): NLRP2, UPB1, PCNT, CKMT1B, PRMT5, MAGED1, RTL8C, CDIPT, GALR1, CRB3, AR, MED26, RAE1, GRIA3, SHFL, PVALEF, MINK1, ELK1, ZNF180, TM2D3, PRDM15, CELF4, TMX4, PGAP6, CACNA1G, WIPF2, DENND6B, GAREM1, ADRA1D, PNMA6A, ARHGDIG, PNMA6F, CMTM1, SLC47A1, PNMA8B, TMEM62, LMAN1L, SEPTIN3, SIPA1L3, DLG4, FNDC3A, CACNG3, RBBP7, SLC38A8, ZNF574, SNAP25, SLC9A6, MOCOS, SPINT2, RASL10B, ZNF385C, SHD, ZNF324, CASK, RS1, PDPK1, CARMIL2, KCNC3, RTL6, SLC43A2, ARL17A, EFL1, OPRL1, KPNA2, KLHL34, MAST3, NALF2, RTL10, WIZ, IKBKG, FHOD3, PWWP3A, RHOT1, ZNF154, EPN3, RAB26, CYP24A1, VPS18, KIRREL2, PALM, PSMD3, RTL9, NCAM2, CDH2, ZFP64, TMEM121B, STS, NOS2, TXNDC11, QPCTL, SPHK2, AKAIN1, CIAPIN1, ZCCHC3, UNC13C, NCAN, COL6A1, VSTM2L, BEAN1, RPTOR, LRRC36, GAS7, PIN1, AFF2, ZNF681, CD226, SYNGR1, DRG2, SYP, MPPE1, ALOX12B, TENM1, RPS6KA6, RHBDL1, PNCK, APOOL, B4GALT6, AP3D1, NUDT10, VAT1, CALM1, NUDT21, DRICH1, GDI1, HDIP1, NKPD1, SLC16A2, RRP1B, RAB22A, WNT3, PGS1, DKC1, ARMCX5, ZNF575, RAB40B, CLDN6
Column: elife-70779-fig8-data2.xlsx-Raw_enrichment_results-Unnamed_1544
Caption: of the adjusted p-value of each term. See also Figure 8—source data 1 and **Figure 8—source data 2**  Enrichment results of the genes in the consensus module (colored ‘turquoise’)

Genes (137): MSL1, CHAC1, CDADC1, GARIN5A, RPRML, ZFP92, DPF1, TM6SF2, FHOD3, SHFL, CELF4, HDX, RHBDL3, TSPYL2, FSD1, RDH13, WDR4, SBF1, CA10, DLG3, TIMP2, PEX26, TTC7B, DKC1, ZG16B, LRFN3, CACNA1G, STRC, SMIM10L2B, VPREB3, ZKSCAN2, NRSN2, YBX2, OGFOD1, PVR, NUDT11, PDXK, C17orf107, SCO1, NETO2, MCOLN1, CASKIN1, PVALEF, KCNG2, PPP1R3F, WDR24, KRT17, MBTPS1, DOK5, RIT2, ALKBH5, RRP7A, FGF13, TBCD, PJA1, PMEPA1, XIAP, SLC9A7, CBLN2, AKAP10, MYPOP, APP, IL17RA, MBTPS2, IDS, DBP, PRNP, ZNF671, CPLX3, PARD6A, BLOC1S3, NLK, CDH24, TANGO2, APC2, ATP2B3, ZNF711, ALOXE3, PDZD4, CATSPERG, OR1F1, ASXL3, EPB41L3, RAB3A, SHROOM2, ISM1, ZBTB45, UBL4A, RAB11FIP3, KCNH4, RILP, REPS2, CCNDBP1, CCL3, IRGQ, POLR2C, NBR1, BEX1, MGAT3, SH3KBP1, LOC102724594, FSCN2, AFG3L2, SEZ6L2, MISP, SEZ6L, NSF, NEXMIF, MYZAP, GAREM1, BRCC3, NHSL2, ICAM5, VSTM2B, HSD11B2, ZNF630, DEDD2, CMTM1, JSRP1, PGAP6, ZC3H7A, NUP50, B4GALT6, SMARCA1, SLC32A1, CPEB1, PLCB1, ARSG, VAPB, CMTM4, EPS15L1, ARHGDIG, TMEM38A, CALM3, TMEM121B, TRPC5, FTCD
Column: elife-70779-fig8-data2.xlsx-Raw_enrichment_results-Unnamed_1545
Caption: of the adjusted p-value of each term. See also Figure 8—source data 1 and **Figure 8—source data 2**  Enrichment results of the genes in the consensus module (colored ‘turquoise’)

Genes (133): AP3B2, NOL4, CEP76, ALDH1A2, SLC23A2, ADAMTS5, TOMM40, LINGO3, SYNE4, SLC35E1, MAPK8IP2, ANGPTL6, TMEM185A, ASXL3, CHP1, ATP6V0A1, CA11, TRIB3, ARL2BP, RPA1, SLC66A2, ULK3, GATD3, KPNB1, FSCN2, CA7, DIAPH2, PLK5, SLC2A11, HAP1, RTL5, MPP1, MLST8, NHS, USP22, ATP6V0D1, NALF2, DACT3, GSPT2, NONO, SPATC1L, OCEL1, APOOL, ADPRM, PACSIN2, TOM1L1, SSTR2, TMEM121B, ARL4D, ZNF526, C19orf12, PTCHD1, MAGEE1, DNASE1L1, SHANK1, GTSE1, KCTD13, HS3ST4, RPS6KA5, FAM209B, HSDL1, NRIP1, CAMTA2, CAMSAP3, RTN4R, SLC7A8, KCNN4, SPINT2, PIGQ, FLYWCH1, EXOC3L2, CKMT1A, MIEF1, PGAP6, CANT1, DOK4, EPS8L1, PLPPR3, ARK2N, HES7, RSL1D1, GFOD2, ZSCAN29, MPND, TMEM200C, CLCN5, MAP7D2, GNAS, MIEF2, LAMP5, IQSEC2, SMIM10L2A, GGN, DCAF12L2, LDOC1, ASPHD2, OCRL, CMTM4, TASP1, ARHGDIA, PDE4C, PKNOX1, TMEM97, NEURL4, GGNBP2, HTR2C, IGFL4, GAREM1, ZNF587B, ACTR5, ZNF263, CBLN4, ITFG1, SETBP1, QTGAL, RAB9B, ATP2B3, ZCCHC3, PNCK, G6PD, CILP2, RAPGEFL1, KPNA3, ZGLP1, TMLHE, CDK16, WNT3, HCCS, NETO1, FBXL16, C17orf75, TUBA8, FTSJ1
Column: elife-70779-fig8-data2.xlsx-Raw_enrichment_results-Unnamed_1546
Caption: of the adjusted p-value of each term. See also Figure 8—source data 1 and **Figure 8—source data 2**  Enrichment results of the genes in the consensus module (colored ‘turquoise’)

Genes (136): KREMEN2, THAP11, SPRY3, MAFG, SHANK3, PEX26, UTP14A, DHRS11, TNK1, PCNT, PITPNB, SSBP4, CLPTM1, TMEM191B, WIPF2, TBKBP1, SPRED3, TIGD7, KLK7, RBFOX3, RAI2, PCDH19, IKBKG, SGSM1, FAM156A, PSMD11, ANKRD27, ACLY, AURKA, ACOT9, KATNB1, GPR68, ARK2C, FDX2, NOS2, KLHL13, CITED1, MSL3, PNCK, LYPD5, PPP1R3E, TBC1D22A, RTF1, MARK4, RPS6KA3, SEH1L, DLG3, DOC2A, RRAD, HEMK2, VAMP2, DUSP3, ABHD8, ARHGDIA, NOL4, ADSL, TTLL1, CA7, GSG1L, DLEU7, USP11, CDS2, RTN4RL1, ATP6AP1, LIPC, RYR1, CX3CL1, ICAM5, RAB40C, NDUFAF5, GSPT1, CSNK2A1, SACK1D, ADAD2, SS18L1, COX11, RAE1, NRSN2, WNK3, ASXL3, ZNF711, ZNF814, WDR76, HLF, PNMA8A, RAB11FIP3, U2AF1, PGP, SMARCA1, COASY, CFAP410, CLEC4G, PDZD4, NUDT10, PHKB, PTGR3, CD99L2, TVP23B, DGCR6, FUT1, TMPRSS9, HOMER2, SLC9A6, ARHGAP35, GNG13, RBFA, AZU1, BRCC3, CTCF, ZFP3, SEMA6B, ALKBH6, ZNF74, PORCN, RPRML, MED26, PBX4, MAP2K4, MAGEC3, VMA12, PTPRM, PGK1, FAM219B, USP25, PPP1R12C, ADCYAP1, REXO1, COG1, GSK3A, ARK2N, EDN3, PAK5, TUBGCP4, MAPRE2, CATSPERG, ZCCHC18
Column: elife-70779-fig8-data2.xlsx-Raw_enrichment_results-Unnamed_1547
Caption: of the adjusted p-value of each term. See also Figure 8—source data 1 and **Figure 8—source data 2**  Enrichment results of the genes in the consensus module (colored ‘turquoise’)

Genes (136): PDZD4, CAPN12, SLC39A6, RAB39B, GNG7, GALR1, CIAPIN1, RORA, TDRD12, RHBDL1, KPNB1, CDKN2D, SCML2, RAB12, DHDH, RADX, SEPTIN5, GPR173, BTBD1, SLC25A17, OCRL, ASIC2, ISM1, MED16, EIF2S3, RAB22A, TAFA5, CLIP3, NSDHL, ZNF41, CSTF2, IL17RA, PKMYT1, LSM14B, SBK1, TLCD3B, RNPS1, GID8, ZNF223, SCARF2, CCT8, SYT5, ARK2C, MAFG, CBX8, PNMA8B, ZNF174, CHM, GTPBP3, NAP1L2, RPP25, SACK1G, KLK10, XBP1, CES3, LONP2, ACR, NLK, FRMPD4, MPP3, MRM1, SLC22A17, GGN, DNASE1L1, CCDC88C, CARMIL2, CDC6, MACROD2, TUBA8, KLHL34, CIC, ZNF385C, RRP1B, ADNP2, POLR1G, ZGLP1, SLC25A14, NHSL2, SP6, NOL4, ZSCAN1, RPS6KA6, PABPC1L2B, ARHGAP44, CHGB, RNASEH2B, EDC4, RNMT, USB1, WFDC1, GDI1, SHISA9, RYR1, TOP1, L1CAM, GRK3, CSTF1, DGCR6, NLGN2, PIGQ, ELL, ZNF93, DKC1, GEMIN7, MMD, PITPNM3, IDS, INO80C, EBP, SARM1, MLX, DPH1, MYADML2, TRIB3, SUMO3, PFAS, RAB37, ITPKA, CACNA1H, RRAD, KLF16, FGF13, NCAM2, SRXN1, TIPE1, NUDT11, TMEM38A, MCAT, PRR36, TP53BP1, FGD1, ST8SIA5, LPIN2, TRIM69, NPAS1, WDR44
Column: elife-70779-fig8-data2.xlsx-Raw_enrichment_results-Unnamed_1548
Caption: of the adjusted p-value of each term. See also Figure 8—source data 1 and **Figure 8—source data 2**  Enrichment results of the genes in the consensus module (colored ‘turquoise’)

Genes (135): KLHL22, TGFBR3L, SRXN1, PARD6A, HDHD2, TLN2, KREMEN1, SCAMP5, SLC39A6, STK26, HAS1, TIAM1, ABCA3, PPP1R37, DDX28, PDXK, REX1BD, GDI1, TASP1, WDR24, SPRED3, PTPRT, L1CAM, MEAK7, ST13, MAPRE2, SLC16A2, TM6SF1, RANGRF, FADS6, ZNF682, LGMN, SEZ6L, SS18L1, PPP6R1, TMEM132E, KCNH4, ZNF329, TMEM191B, EPB41L3, TMEM97, ELAC2, PDCD2L, FBXL16, MED31, TMSB15A, BMP2, SULT1A2, PRPS2, SIN3B, G6PD, PTPRS, FOSB, ZNF519, UTP14A, CES4A, TRIP11, ST8SIA5, PDK3, GNAS, DDX3Y, DNASE1L1, CDKL5, SLX9, DGCR2, EEF1A2, CLDN6, G6PC3, N4BP1, CARM1, MAGED2, CALM3, LTK, KRT23, FLRT3, INTS6, NOG, TMEM185A, PNPO, BBC3, LHB, GSPT2, THOP1, KCNG2, FAM209B, AP1G2, SCRT2, TBC1D25, TMEM121B, PABPC1L2A, ZNF529, RAB40C, HDX, NAP1L3, SLC35G6, GNB1L, MAPK3, UNC13A, TPSB2, CBX4, ZCCHC12, MAP1A, PNMA6A, AFF2, POLR2C, MPP1, CSNK1G2, ZFY, R3HDM4, CITED1, ZNF597, MOV10L1, SGSM2, RETREG3, SYN1, RALBP1, TTLL12, MRTFB, NOTUM, PLCXD1, MOCOS, APP, MAGEH1, RNF128, SORD, C2CD4C, FDX2, MMP15, ZNF235, HNRNPL, MEGF8, B9D1, DUSP14, TBKBP1, MBTPS2
Column: elife-70779-fig8-data2.xlsx-Raw_enrichment_results-Unnamed_1549
Caption: of the adjusted p-value of each term. See also Figure 8—source data 1 and **Figure 8—source data 2**  Enrichment results of the genes in the consensus module (colored ‘turquoise’)

Genes (134): RAE1, RASL10A, RAC3, INO80C, TBC1D3L, SULT1A1, RYR1, MPPED1, FBXO27, CHGA, HDHD2, FBXO22, PCSK2, HUNK, ZNF233, COX10, RHBDL1, ZNF48, IFT38, SLC66A2, DNASE1L1, PEX26, BTBD2, USP10, MAGED1, ZNF649, HRH3, GNG13, SRSF6, NDUFAF5, HDAC5, VAPA, JPH4, PRR15L, C17orf100, IKBKG, FAM110A, TBC1D8B, INSL3, TMEM200C, RPAP1, CLTCL1, RTL10, FHOD3, GPRASP2, TMEM59L, EIF2S3, TMX4, DOK4, SLC9A5, ASPHD2, CCNF, PIM2, KRT17, TPM1, TUBG1, TMEM185A, CBLN1, HEMK2, PDE4A, SLC8A2, STMN3, UBE2I, UNC119, PI4KA, CTIF, CD99L2, DACT3, DGCR6, DUOX2, USP51, KCTD2, ZNF430, OCEL1, SHC2, GLRA2, YIPF2, SLC25A14, ANKRD29, NKPD1, SGSH, NEXMIF, SLC16A2, SNAPC2, SCRT2, ZNF544, PDZD4, ZNF382, RNF112, DGKE, PPIP5K1, LGMN, MNT, VMA12, NDEL1, ZNF181, BRCC3, PARN, ZNF554, ATP6V0A1, MRPL10, ESRP2, TMEM272, PGRMC1, BRSK1, MOCOS, SUMO3, KISS1R, BICDL2, AKAP1, PANX2, ZNF830, CFAP20, FBXL16, POLR2A, HS6ST2, LANCL3, ZNF575, ADARB1, ASMTL, ELK1, GDI1, PDHA1, ZNF711, EDN3, LIN7B, TINCR, MAGEH1, FAM133A, GFOD2, ZSCAN2, UBL4A, L3MBTL2, OPA3
Column: elife-70779-fig8-data2.xlsx-Raw_enrichment_results-Unnamed_1550
Caption: of the adjusted p-value of each term. See also Figure 8—source data 1 and **Figure 8—source data 2**  Enrichment results of the genes in the consensus module (colored ‘turquoise’)

Genes (137): TCEAL1, KCNN1, CSNK2A2, DUS1L, RANGAP1, LSM14B, HCN2, HSD11B1L, PRPS1, ARMC7, ZNF285, ASGR1, HNRNPL, GNG13, TUBA8, LRFN1, TUBG2, LIG3, PAFAH1B1, PGK1, NFE2L1, CACNA1H, TMEM266, PPP2R1A, AKAP1, POLR2E, HS3ST3B1, GDAP1L1, DNAJC5, ZNF714, CA12, DKC1, GABRQ, UBQLN2, AP3D1, BAIAP3, QPCTL, SLC47A1, IL11, AP1B1, CELF4, ARVCF, KLHL26, PDK3, GPC3, LRRC36, SLC26A11, MIS18A, ARHGAP36, ZNF57, AP1S2, DHRS2, CTXN1, CD99L2, MAGED4B, C19orf73, SLX9, HROB, WDR24, ADNP2, DYM, LIPG, PCBP3, PTPRM, XK, DNASE1L1, BLOC1S3, ATP7B, ZNF30, ZNF689, GPR179, ZNF567, PLCB1, CCT8, SNAP29, SULT4A1, TRMT2B, CKMT1B, VPS39, MLX, XRCC1, TTC39C, RSPO4, ERVK3-1, ZNF592, SLC39A6, KIAA0513, CHGA, MACROD2, TSPOAP1, AFG2B, SPIN2B, MYH10, FAM110A, TEDC2, PCDH19, PLA2G15, SARM1, RLIM, SEPTIN5, TIMM29, DDX3Y, NLRC3, G6PD, ZNF213, ARSF, UBL4A, FHOD3, SENP3, PMEPA1, FASN, THAP11, POLR3F, FLOT2, ATP6AP1, STRN4, SH3KBP1, PORCN, CABLES2, MAPK8IP2, NAPG, EIF3C, HPS4, NEXMIF, MOAP1, HAP1, KPTN, STEEP1, KATNB1, OTUD5, CTIF, NOMO1, HEATR3, ABHD8, CDKN2D, SP6, DGCR2
Column: elife-70779-fig8-data2.xlsx-Raw_enrichment_results-Unnamed_1551
Caption: of the adjusted p-value of each term. See also Figure 8—source data 1 and **Figure 8—source data 2**  Enrichment results of the genes in the consensus module (colored ‘turquoise’)

Genes (137): UNC119, REPS2, G6PD, ASB16, URB1, SLC30A4, CSNK1D, ARK2N, GINS3, LRRC57, AKAP10, ZNF610, ZNF263, DHRS13, SEPTIN5, ZXDB, MTCL1, ENDOV, ZNF521, PDXDC1, UNKL, SLC7A4, FXYD7, ATP6AP1, RAB22A, UBE2Z, ZNF493, KCNN4, UBE2S, ELAVL1, FASN, NAPA, PCBP3, CELF4, ZNF77, ZNF512B, TMEM35A, LONP1, TPSB2, MOCOS, RAB9B, TOX3, FLRT3, TSC22D3, KLHL10, ALPK3, C2CD4C, JSRP1, CARM1, MAST3, SEC23B, GDI1, CCR10, CSTF2, SOCS7, ZDHHC15, NEFH, RSPO4, TMEM191B, ZNF829, USB1, GRIK1, SS18L1, SELENOV, GNB1L, PPFIA3, DYNLT3, TANGO2, NSDHL, SPIN3, DYM, HSD11B2, SPC24, FKRP, FITM2, CRTC1, ZNF180, RNF43, LAMP5, RCVRN, IKBKG, NKRF, UBR7, PEAK1, FBXL19, RAD51D, FAM156A, LIPG, GTPBP3, EXOC3L2, FBXO27, HS6ST2, COL6A1, PNPO, CCDC120, TMSB4Y, CNKSR2, TTC19, FBXL16, DLG4, TMEM74B, BOLA2, MOAP1, MOSPD1, RETREG3, SLX4, CACNA1H, ALG11, SHANK3, CARMIL3, ZSCAN22, EPX, HERC1, PNPLA5, TIMM50, GID8, POLRMT, ZNF106, MPP1, EDC4, GNAL, TBC1D25, ZC3H7B, TBC1D24, MYO5B, STRC, MN1, EVPL, ZNF711, LANCL3, RAP1GAP2, SLC7A6, DMWD, NLGN4X, FXR2, GSE1, CBARP
Column: elife-70779-fig8-data2.xlsx-Raw_enrichment_results-Unnamed_1552
Caption: of the adjusted p-value of each term. See also Figure 8—source data 1 and **Figure 8—source data 2**  Enrichment results of the genes in the consensus module (colored ‘turquoise’)

Genes (138): SEPTIN6, TMEM191C, DKC1, NTRK3, MAGEE1, SPIN2B, IKBKG, YIPF2, PITPNB, FOXK2, RRN3, EFNA2, ZNF528, MTMR4, ADAMTS10, HOMER3, TEF, NDRG4, TCEA2, SULT1A4, IDH3A, LIPG, ATP6V0D1, ZNF628, STX1B, PGK1, MYO5B, EID2B, P2RX5, GDI1, ZNF585A, USP22, TLE6, ARK2N, CLCN4, MARK4, BFSP1, ARVCF, RIT2, UNC79, TPSB2, GAS7, WDR13, SMPD3, LRRC57, UBR7, CHMP1B, PHOSPHO1, TCP10L, TIGD7, WDR45, ARMCX1, DYNLT3, C16orf95, ZNF45, ZNF541, FGF22, ARHGEF9, EPOP, SPATC1L, PSPN, ZNF208, SEZ6, CPNE6, GALR2, UNC13A, SHBG, CKMT1A, SLC17A7, PAK5, COL6A1, NPTX1, FLOT2, ZNF584, RPGRIP1L, TSPOAP1, MYPOP, RAB3D, THOC5, PTCHD1, ARK2C, TRAP1, TMEM35A, ACSL4, TMEM74B, LINGO3, ATP6V0C, UBL4A, RTL10, MMP15, HRH3, PNMA3, UBE2I, DGCR6, TUBG1, CNTNAP1, YBX2, CSNK1D, PIK3R2, CSNK1G1, DMKN, NLE1, GNG13, HAUS2, SLC24A3, GPC3, CLCN7, NPAS1, PLCXD1, LRFN1, VAPB, CENPV, NFE2L1, CTXN2, ACLY, ZCCHC18, PVR, SHC2, MBD1, TAF4B, RALBP1, TTPAL, RTL8B, DDX28, PNPLA3, CHRNA4, NHS, TSPAN7, BRCC3, SELENOV, C20orf202, GPR173, CHM, TMUB2, FHOD3, SCARF2, TIAM1, UTP14C
Column: elife-70779-fig8-data2.xlsx-Raw_enrichment_results-Unnamed_1553
Caption: of the adjusted p-value of each term. See also Figure 8—source data 1 and **Figure 8—source data 2**  Enrichment results of the genes in the consensus module (colored ‘turquoise’)

Genes (136): ATP6AP2, MAGIX, MPP1, CCDC106, PALM, GIT1, CABLES2, DYRK1B, TIMM29, FTO, RNF157, AP2B1, SLC25A41, RAB3A, EIF2S3, TLE5, DET1, NEURL4, KCNQ2, NAP1L3, SETBP1, ZFP90, NIPSNAP1, HAUS2, MEIS3, SLC12A1, XBP1, MBD1, CTCF, ERCC2, ZNF681, TMLHE, TSPAN7, KCNJ12, CAMKK1, ZNF534, ZNF875, MPPE1, CRABP1, ARHGEF9, DESI1, ZNF317, KLHL22, SYNJ1, ARK2C, PLPPR2, DRP2, SCML2, SPATC1L, APC2, BRCC3, GNAS, CCR10, GOT2, SIRPA, ARSL, UPF3B, TMPRSS9, OPRL1, UBE2I, ZSWIM9, SNAP25, SAMM50, SNPH, BAIAP3, DHRS13, SUGP2, ZNF132, ZNF711, NAA20, PCNT, SKA1, PIM2, MAP1S, BECN1, MTMR4, POLR3F, G6PD, PDPK1, IGFL4, DCAF11, MAPK8IP3, CKAP2, ASB2, TOMM40, CFAP20, SERINC3, ZFP92, PAK3, FOXK2, SLC9A6, SCO1, HPRT1, PNMA6A, HUNK, TANGO2, CACNA1H, ATXN7L3, SELENOV, NPIPB12, PROSER3, ZNF174, ARMCX3, RPTOR, YPEL1, DGCR2, PIP4K2B, ST8SIA5, CELF4, FBXO31, FGD1, BMERB1, ADCY9, MADCAM1, HCCS, PPM1E, ZNF668, ZC4H2, RPS6KA6, ARVCF, RAB40B, SCAF1, ESRP2, EFNB3, ZNF385C, TMEM62, ZNF287, RNF128, NXPH3, KCTD1, ZNF222, PIF1, VAPA, UBE2Z, WDR76, UNC79
Column: elife-70779-fig8-data2.xlsx-Raw_enrichment_results-Unnamed_1554
Caption: of the adjusted p-value of each term. See also Figure 8—source data 1 and **Figure 8—source data 2**  Enrichment results of the genes in the consensus module (colored ‘turquoise’)

Genes (136): HCN2, SLC6A4, IKBKG, KCNH4, MAZ, CDH8, KREMEN1, SUGT1, CCNDBP1, CNTNAP1, ZNF28, CHRNA5, PNMA6F, GNAL, ATP6AP2, ZNF711, LASP1, HDHD2, TRIM69, PLK5, SMARCA4, POLR1G, AFG3L2, PLA2G15, ZG16B, TMEM62, PCNT, ZNF597, HTR2C, ZNF726, PI4KA, IPO4, DUT, ZC3H12B, OR7D2, RNF113A, CDH3, TMEM143, UNKL, GNG7, ISM1, TRIM37, DYRK1B, CDH2, NLK, TUBA8, ZBTB45, ST8SIA5, CARMIL2, NAA20, MSL3, TNK1, SYP, CLTCL1, EPN1, BRCC3, AMER1, CHD3, VAT1, ADPRM, MESP1, CDKL5, RAB40B, SPOP, ASB2, EDN3, PCDH19, DCC, BAIAP2, RUNDC3A, ATP2B3, GNAO1, LOC102724200, TSC22D3, IFNAR1, GNA11, FAM133A, SPRY3, PHOSPHO1, SLC25A23, INSL3, PPM1E, ZNF223, MAPK1, BEX5, PRMT1, TANGO2, OTUD5, NPHS1, ZNF570, PDK3, RASL10B, OTUB2, ZFY, CSNK2A2, MTFMT, ARK2N, ARK2C, CLPTM1, STK35, FHL1, CYGB, FKBP1A, MIS18A, PPP5C, MEI1, PSMC4, RTN4R, PARVB, CCDC144A, ELAVL3, ABCC1, ATP2A3, ARMC6, USP51, MISP, SEZ6, JPH3, CRNKL1, NF2, PDE4C, PKIG, BAIAP3, TBCD, SKA1, PRSS8, TPSB2, NAPA, CASK, CORO7, PABIR2, FAHD1, EEF1A2, ARMCX3, STS, GID8
Column: elife-70779-fig8-data2.xlsx-Raw_enrichment_results-Unnamed_1555
Caption: of the adjusted p-value of each term. See also Figure 8—source data 1 and **Figure 8—source data 2**  Enrichment results of the genes in the consensus module (colored ‘turquoise’)

Genes (131): TMSB15A, POLRMT, PSMC4, ASB12, GNB1L, FOSB, TBCD, MBD2, TRIM72, PJA1, TMEM97, GMPR2, CHMP1B, ZNF582, ZNF653, PDCD7, COPS2, CNMD, BEAN1, RASL10A, OTUB2, TMEM191B, NLGN2, THOP1, CHRNA3, DCC, HDHD2, CSNK2A1, UBE2I, PPP1R3F, SERPIND1, NF1, SLC9A7, SHISAL1, NXPH3, LSM14B, ZNF468, MAP2K4, PVALEF, CPT1C, TFE3, ATP2B3, CTIF, ARK2C, LOC102724594, SIRPB1, CASK, ZFY, PNCK, CLUL1, DNAJC28, ACSL4, FAM117A, KLHDC4, PARD6A, KCNN1, SHROOM2, PLD6, CFAP61, CHM, RTL8C, ZSWIM9, PLPPR3, SLC7A6, DDX24, FLYWCH1, TASP1, HAS3, ATP6V0A1, SLC25A42, BECN1, IL13RA2, PPP1R37, SREBF2, ZSCAN29, JMJD6, DNAJA3, PRRT2, ZNF235, NBR1, DKC1, RAB3D, IL17RA, ZNF426, SPNS2, FGF13, NOP56, GINS3, CEP76, SYNGR4, PCDH19, SORD, ZNF74, REXO1, CSTF2, LASP1NB, AMFR, UNKL, UBQLN2, SSBP4, NOMO3, KIRREL2, NLRC3, CCDC188, B4GALT6, ZNF780A, KCNAB3, CABP7, VSTM2B, FRMPD4, GIT1, YWHAB, CELF5, TMEM255A, TCP10L, FAM171A2, PGBDF, TRIM37, SMG8, ZNF793, PPM1F, EEF1A2, ST8SIA5, MESP2, MEIOB, CLCN7, TUBB4A, PNMA8C, XK, STMN3, RS1
Column: elife-70779-fig8-data2.xlsx-Raw_enrichment_results-Unnamed_1556
Caption: of the adjusted p-value of each term. See also Figure 8—source data 1 and **Figure 8—source data 2**  Enrichment results of the genes in the consensus module (colored ‘turquoise’)

Genes (132): SS18L1, PLXDC1, PTPRA, SNAP29, STMN3, FZR1, GALK2, LRFN3, ARHGAP44, CTIF, HES7, DNAJC5, ARL4D, SPOP, MAPK8IP3, TMEM143, TM6SF2, KLF16, AP2A1, CDIPT, ZNF667, CMTM1, LDOC1, ZNF331, CCL3, PDHA1, AP1B1, ZNF233, CDK16, ZNF280B, BAIAP3, NKPD1, BEX5, DGCR6, PNCK, SCARF2, PCDH8, HDHD2, SMIM10L2B, HTR2C, DYNLT3, CLCN7, PLPPR2, FGF22, DPF1, MBD2, PCDH19, ZC4H2, SMG8, LRRC37B, SPIN3, MEIOC, LPIN2, KCNS1, PNMA8A, PDZD4, DUOX2, GPRASP1, PTGES3L, RASGRF1, FAM110A, SEH1L, GRIN2D, MFSD11, MSL3, NDUFAF5, CDIP1, ZNF562, RTN2, SLX4, TRMT2B, SIRPA, NDRG4, NUP50, CCDC157, ZNF441, WDR44, CCDC120, KAT7, TMEM121B, MYBBP1A, NUDT21, DDX3Y, INSM1, SLC6A4, C19orf12, MAP3K10, POLR2A, TNFRSF13C, SLC9A7, BRCC3, TUBGCP4, CLTRN, CHTF8, GART, YPEL2, DDX24, RTL10, MCOLN1, PYDC1, PKMYT1, MAST3, MPP1, PPP4R4, DYM, ST8SIA5, QTGAL, MPPE1, ELL, SYNGR3, FLCN, ZMYM3, RBM11, ZNF554, RTN4R, HACD3, MED16, WDR7, SYNJ1, GRIA3, CSTF2, GFOD2, FSCN2, COASY, TGM1, CTU2, VMA12, TTC9B, USP27X, GAREM1, ZFP90, GDPGP1
Column: elife-70779-fig8-data2.xlsx-Raw_enrichment_results-Unnamed_1557
Caption: of the adjusted p-value of each term. See also Figure 8—source data 1 and **Figure 8—source data 2**  Enrichment results of the genes in the consensus module (colored ‘turquoise’)

Genes (134): AVP, NONO, OGFOD1, DBF4B, WDR45, CLEC4G, DNASE1L1, CDH3, THAP11, PIGT, RNF215, ZFP28, SAMD10, DHX40, RSPH14, R3HDM4, CLCN5, ZNF774, CCNE1, RABGGTA, EPB41L3, MLX, SEZ6L2, PGRMC1, NF1, YJEFN3, MED9, GGNBP2, FAM117A, ARHGDIA, DRP2, FAHD1, CLDN6, CCNP, OLFM4, NEDD4L, CABLES2, ZNF285, EIF1AX, SPIN2B, ZNF512B, MAP2K1, MFSD12, DHPS, EXOC3L2, RUNDC1, ARVCF, PDYN, DGCR2, CASK, TRAP1, STAC2, TUBA8, KCNJ14, PDZD4, YPEL2, USP11, IFNAR1, MGRN1, CTIF, CATSPERG, NRIP1, TP53BP1, SLC5A2, WDR7, NPIPA7, ELAC2, CLUL1, RAB39B, P2RX6, SYNE4, REX1BD, TTC9B, RNMT, SMIM10L2A, ZC3H12B, AFF2, KCNE2, PIN1, TUNAR, PIK3R2, TRMT2B, XIAP, AFG3L2, KLHL22, TMSB15A, DTWD1, PALM, PNMA8B, MAPK8IP3, SYNGR4, NTHL1, ATF5, MACROD2, MYADM, ASXL3, GPRASP2, SARM1, CDT1, SEPTIN3, ZFY, GOT2, RHOT1, SIRAL2, DDX3Y, LIPG, RAB27B, SENP3, VAMP2, DYM, SHF, ZNF57, ZNF74, DUSP3, CSNK1G2, PPP4R4, PLD3, OPA3, UNKL, ITGA3, AP1S2, NEFH, PRPS2, UTP4, TMED3, ARMCX1, TIMP2, CMTM4, NAPB, CDK16, ALOX15, WDR44, ZNF653, TMEM74B
Column: elife-70779-fig8-data2.xlsx-Raw_enrichment_results-Unnamed_1558
Caption: of the adjusted p-value of each term. See also Figure 8—source data 1 and **Figure 8—source data 2**  Enrichment results of the genes in the consensus module (colored ‘turquoise’)

Genes (129): TUNAR, KLHL26, IDS, NPIPA9, RBBP7, CDH8, GGN, PGRMC1, NIP7, CACNG7, PIP5K1C, GART, SHFL, BICDL2, TIMM8A, TMEM35A, GLTPD2, MAPK8IP3, UNC45A, ZNF778, DOP1B, AR, TSHZ3, RAB3A, STEEP1, PFAS, RETREG3, RAI1, SLC27A2, AFG2B, UBOX5, FXR2, GNAZ, WFDC2, TMEM191B, SLC9A6, ADCY9, GRIN2D, TANGO6, GRP, GPRASP3, C14orf132, PRR36, ZNF470, PI4KA, GTSE1, VAT1, PCSK2, LRRC37B, ZWILCH, KCNC3, SAMD10, CILP2, RRP7A, PCDH20, DACT3, CLTCL1, FAHD1, KLHL22, NOL4, DYM, ZNF77, MEIOB, SLC7A4, PLD3, HIPK4, SEC14L4, THOC5, SLC9A7, PKD1, STK35, ERCC2, MPP3, ST8SIA3, MISP, FBXL20, SNPH, ATP6AP1, CYTH2, COX10, GID8, GPRASP1, ZNF229, DHX40, USP25, ADCYAP1, ECSIT, CLTC, CNKSR2, UTY, MAFG, QPCTL, ZNF41, MAGIX, CEP76, MYO5B, NUP93, GLYR1, KRABD5, EDC4, ZNF519, OPRL1, NOP9, TNPO2, BTBD2, CA7, ZXDB, SYNDIG1, ARHGAP28, CANT1, MINAR1, TRAPPC2, SMARCA1, TANGO2, WDR7, MAP1A, EFTUD2, DHRS11, ITGA3, KCTD13, PDK2, LIPG, ZNF529, RTL5, NUDT10, RHBDL3, ARMCX3, KISS1R, TMLHE
Column: elife-70779-fig8-data2.xlsx-Raw_enrichment_results-Unnamed_1559
Caption: of the adjusted p-value of each term. See also Figure 8—source data 1 and **Figure 8—source data 2**  Enrichment results of the genes in the consensus module (colored ‘turquoise’)

Paper: PMC9005191 (part 122 of 167)
